Paper: PMC12012561
Source: Rummagene, which extracts columns of genes from supplementary tables. Genes are given as human symbols even where the study used another organism, and not in the table's order.

Column: pnas.2409677122.sd03.xlsx-Dataset_S3-Target
Genes (10): APC, GAPDH, SRP14, SRP19, SRP54, SRP68, SRP72, SRP9, SRPRA, SRPRB
